Paper: PMC12519566
Gene lists read by software from the paper's tables and supplementary files (Rummagene). Names were converted to human gene symbols, whatever the organism studied; row order is not kept.

Column: dmm-18-052140-s1.pdf-0-NCKP1
Genes (17): XIAP KIF5C KLC1 ITSN1 TOLLIP PCM1 ANXA2 FLNA KPNB1 SPAG9 LRBA WNK1 CD2AP FAS WWOX STRAP PEX14
